Paper: PMC6534363
Gene lists read by software from the paper's tables and supplementary files (Rummagene). Names were converted to human gene symbols, whatever the organism studied; row order is not kept.

Column: oncotarget-10-3328.nxml--Gene
Caption: specific gene, as well as for reference genes were designed in Beacon Designer 8 (**Table 5**)  Primers used in PCR experimentsACTBERK1ERK2JUNFOSCDC6PTENRPSAJAK1JAK2FASBAXCXCL12CXCR4RRM1ERCC1IGF1RIGF2RHRASKRASNRASARAFBRAFCRAFMAP2K1MAP2K2MAP2K3MAP2K4MAP2K5MAP2K6MAP2K7NME1METE2F1TERTERBB2MTORANGPT1CES1CES2CDKN1BEGFTGFB1TGFB2TGFB3DNMT1DHFRTYMSGARTALOX5PTGS2KDM2AKDM2BBCL2CDKN2ATP53DPYDKITPNPRRBP1HSPB1HSPA1AHSP90AA1CD34NESTINNANOG18S rRNAGAPDH
Genes (66): KDM2B, CXCL12, ACTB, HRAS, MAP2K4, RRM1, DNMT1, TP53, GAPDH, GART, RRBP1, NRAS, TGFB2, CD34, TYMS, PTGS2, NANOG, ERCC1, BCL2, MAPK1, MTOR, CDKN1B, DPYD, HSP90AA1, MAP2K1, TERT, JAK2, RPSA, PNP, ERBB2, MAP2K3, BRAF, MAPK3, HSPB1, MAP2K6, JUN, ANGPT1, CDKN2A, IGF1R, EGF, MAP2K5, KRAS, KIT, NME1, ALOX5, KDM2A, FAS, JAK1, PTEN, DHFR, BAX, RAF1, ARAF, MAP2K7, CXCR4, MAP2K2, TGFB1, CDC6, FOS, CES1, HSPA1A, IGF2R, MET, E2F1, CES2, TGFB3
